Paper: PMC7851510
Gene lists read by software from the paper's tables and supplementary files (Rummagene). Names were converted to human gene symbols, whatever the organism studied; row order is not kept.

Column: OR-28-423.nxml--Gene
Caption: Biosystems, Carlsbad, CA, USA. The specific primers used in the study are provided in **Table 2**  Primers Used in the RT-PCR AssayERCC1ABCB1ABCC1ABCC2ABCC3ABCC4ABCC5ABCC6ABCC10ABCC11ABCC12ABCG2ERCC2XRCC1Mcl-1BRCA-1BRCA-2E-cadherinVimentinN-cadheirnFibronectinMMP-2MMP-9α-SMASlugSnailTwistZEB1ZEB2β-CateninSTAT3GAPDH
Genes (21): MMP9 ABCC5 GAPDH ZEB1 ZEB2 ABCG2 ERCC1 ABCC11 ABCC10 MCL1 MMP2 ABCC2 ABCC1 STAT3 ABCC12 ABCC3 ABCC4 ABCC6 XRCC1 ABCB1 ERCC2
